Paper: PMC10561733
Source: Rummagene, which extracts columns of genes from supplementary tables. Genes are given as human symbols even where the study used another organism, and not in the table's order.

Column: jciinsight-8-164816-s223.xlsx-8B-Unnamed_0
Caption: Supporting data values
Genes (21): ANGPT2 BTN3A3 C2CD4B CCL2 CNKSR3 CSF1 CX3CL1 F2RL1 IRAK2 IRF1 KIAA1217 LACC1 LAMC2 MOB3C NFKBIB PDE5A PSMB9 SELE SH3BP5 TNFAIP2 VPS37C
